Paper: PMC6089654
Source: Rummagene, which extracts columns of genes from supplementary tables. Genes are given as human symbols even where the study used another organism, and not in the table's order.

Column: v1.xml-Table_1-Gene_symbol
Genes (9): STAT6 IRF5 STAT1 SOCS1 P2RX7 IRF4 KLF4 PPARG IL1B
